Paper: PMC6946535
Source: Rummagene, which extracts columns of genes from supplementary tables. Genes are given as human symbols even where the study used another organism, and not in the table's order.

Column: medi-98-e18588-s001.docx-0-Gene
Caption: Supplemental Digital Content
Genes (13): ACP6, THEM4, CREB3L4, ADAMTSL4, NBPF12, HYDIN, OAZ3, VPS45, SV2A, EFNA3, NBPF9, HORMAD1, PRPF3
